Paper: PMC3704155
Gene lists read by software from the paper's tables and supplementary files (Rummagene). Names were converted to human gene symbols, whatever the organism studied; row order is not kept.

Column: v1.xml-Table_1-Pathways
Genes (38): ACAA2, ACAT1, AUH, BCKDHA, CHDH, CISD3, CLPX, CS, DBT, ECH1, ECHS1, FH, FXN, GLRX5, GLS2, GLUD1, HADH, HADHA, HADHB, HIBCH, HMGCS2, HSD17B10, HSPA9, HSPE1, LETM1, LONP1, MCCC2, MDH2, MRPL12, MRPS9, OTC, PNPT1, SDHA, SHMT2, TACO1, TFAM, TST, TXN2
